Paper: PMC7689213
Gene lists read by software from the paper's tables and supplementary files (Rummagene). Names were converted to human gene symbols, whatever the organism studied; row order is not kept.

Column: Table_3.xls-Sheet1-Unnamed_3
Caption: cfa-miR-25, cfa-miR-15b, cfa-miR-145, cfa-miR-150, cfa-miR-497, cfa-miR-1839 and cfa-miR-151, cfa-miR-133c, novel-337, cfa-miR-127, cfa-miR-205, and cfa-miR-194 (**Supplementary Table 3**)  Click here for additional data file
Genes (52): ADAMTSL1 ADAMTSL3 ARHGEF10 ARRDC1 CADM3 CD2 CD276 CD3E CNTN3 ESAM FGFRL1 FLT4 IGDCC3 IGSF21 IGSF3 IGSF8 IGSF9B IL18R1 ISLR KCNJ5 LRRC24 LRRC4B LSR MOG MPZL1 MPZL3 NCR3 NECTIN2 NEO1 NFATC1 NFATC4 PDCD1 PIP PLXNA2 PRTG PTGFRN PTPRF ROBO3 ROBO4 ROR2 SDK1 SDK2 SEMA4C SEMA7A SLAMF1 SPEG TGM3 TRIM71 VSIG10L VSIG8 VSTM2B VSTM2L
